Paper: PMC12297799
Source: Rummagene, which extracts columns of genes from supplementary tables. Genes are given as human symbols even where the study used another organism, and not in the table's order.

Column: 13046_2025_3483_MOESM1_ESM.docx-1-Antibodies
Genes (12): ACAT2, ALYREF, CD19, HMGCR, HMGCS1, LSS, MVK, MYC, NSUN2, SREBF2, STUB1, TTPAL
